Source: Rummagene, which extracts columns of genes from supplementary tables. Genes are given as human symbols even where the study used another organism, and not in the table's order.

Genes (273): KCNV2, MAGEB2, PIWIL1, GAGE12D, DPEP3, FAM47C, CPXCR1, ZDHHC19, ACTL8, GARIN4, SPATS1, CCDC185, FAM170B, LRRD1, TUBA3E, NT5C1B, TKTL1, LEMD1, SAGE1, SPATA32, COX7B2, CCL27, FUT5, FAM9C, CMTM2, TSGA10IP, UTF1, RAD51AP2, EFCAB3, TGM7, ADAD2, PCDHA1, EFCAB5, PSG11, ZAR1L, PSMA8, SPATA12, PRPS1L1, RHOXF2B, TEX11, SSMEM1, POM121L2, RNF148, RFPL4B, TRIM71, PPEF2, ROPN1B, GAGE12J, PCDHA4, LRTM3, PCDHA5, MAGEB1, CTAGE6, PCDHA13, CALHM4, TEX36, ZSCAN5B, PCDHA8, GAPDHS, CRYBA4, GOLGA6B, ACRV1, NEUROG2, PAGE5, ACR, CPA5, NBPF6, ZNF683, EXD1, FMR1NB, LRRC52, TTLL2, MARCHF10, OR2A4, SLCO6A1, ALLC, SSX3, CGB8, EPPIN, EQTN, CCDC42, OR1J2, SIRPD, HMHB1, SPACA3, FKBP6, TKTL2, SYCE3, MAGEA12, GARIN1B, PAGE2, KLHL10, FEZF1, RFX6, AXDND1, BTG4, KRT33B, PRDM13, MROH2B, RNF17, CCDC54, SLC26A8, SSX4, GIP, HORMAD1, SCN10A, BARHL2, ANKRD7, CIB3, PAGE2B, KCNU1, FAM187B, FSCN3, PAPOLB, SPATA31E1, MAGEC2, GTF2A1L, NLRP10, SPINK2, CERS3, ZNF560, IL13, SSX2, LIN28B, TBC1D26, PRAME, WFDC11, CAGE1, ZC2HC1B, RBMXL2, PDZD9, TCP11, VCX3B, CDC20B, DCAF4L2, SYNGR4, DAZL, CNBD2, SMC1B, XKR3, MAGEA6, GOLGA6A, MAGEA11, SSX5, MAEL, LDHC, ENTHD1, DDX4, WDR64, TMEM31, DKKL1, SPMAP2, TDRD12, TXNDC2, MS4A6E, ADAMTS20, INSL3, IZUMO1, RNF133, IGLL1, MAGEC1, PSG3, SPATA22, PCDHA2, STARD6, GTSF1, VCX, TRIML2, ESX1, TEX38, TEX35, PCP2, MEIOB, PCDHAC1, FOXE3, ROPN1, SPATA4, TP53TG3B, PASD1, NUP210L, DCST1, CBY2, CTAG2, CFHR5, AKAP4, TSSK1B, ACSBG2, HEATR9, GSG1, CGB5, IGF2BP1, MAGEA2, CIMIP2A, HDGFL1, SSX1, TBATA, OTP, WDR87, NLRP4, DAZ1, GPR31, MAGEB6, TTC29, UBL4B, LUZP4, GLIPR1L1, MAGEA8, TEX15, SPANXC, SLC25A2, TMEM270, TUBA3C, STK31, RSPH10B2, RBM46, MORC1, NUTM2F, GAGE2A, ADAM20, HORMAD2, OR4N4, LDHAL6B, SEL1L2, PCDHA9, GTSF1L, SHCBP1L, SOX30, MAGEA3, IRGC, YBX2, H3C12, HSF5, HNRNPCL2, MARCHF11, SPATA31C1, ZAR1, KASH5, TSACC, H2AB1, TPTE, CATSPERZ, SIX6, TEX19, COX8C, KCTD19, GUCA1A, MAGEA4, SUN3, SYCP3, PSG8, DMRT1, TEKT5, H1-7, SPATA31F1, RSPH6A, PIWIL3, MAGEA1, VCX3A, PKD2L2, CALR3, FNDC7, SEPTIN12, PPP3R2, FAM221B, PCDHA7, ADAM29, PAGE1, FAM209A, MAGEA9B, PURG, ERICH6, SAXO1, CTAG1B
Column: oncotarget-08-92966-s005.xls-SARC-genename
Caption: between samples expressing (FPKM or RSEM >1) or not expressing a given CT gene. **Supplementary Table 4**

Genes (343): H1-6, TSSK1B, OR11A1, CTAGE1, GTSF1L, TP53TG3B, POTEG, CGB5, PRAMEF12, CSNK1A1L, MAGEB6, CALR3, PSG3, INHA, STK31, CRISP2, TDRD12, SLC26A8, GARIN1B, MAGEB18, FAM221B, CTAGE6, TEX35, SIX6, HTN1, TEX19, TRIM71, CERS3, FAM209A, FOXE3, SPACA1, RNF148, DAZ2, AKNAD1, MAGEB2, PRAMEF6, GLIPR1L1, SYNGR4, NLRP10, PRAMEF11, GAGE1, YBX2, OTOP2, KRTAP9-2, GTSF1, VCX3A, RBMXL2, SLFNL1, CAGE1, MAGEB1, CCDC183, TFDP3, PSMA8, CCDC42, COX7B2, PDZD9, FUT5, SERINC4, SPATA4, TPTE, PRND, SSX3, SPMAP2, H1-7, ANKRD7, EXD1, PCDHA2, MARCHF10, GAGE2E, CNBD1, CBY2, SPRR4, FSCN3, PCDHA9, POM121L2, TEX11, VRTN, CCDC54, TEX38, CT45A3, NLRP4, WDR87, PRPS1L1, BTG4, OR52E6, TUBA3E, SSX1, SPMIP9, PANX3, MAGEB3, TRIM43, GAGE2A, HNRNPCL2, PRDM7, KLHL10, RIMBP3C, KASH5, GOLGA6B, ADAD2, OR1J2, TXNDC2, H3C12, PIWIL1, PCDHA1, RNF17, MAGEA4, ZAR1, DAZ3, CIMIP2A, TSPY3, ERICH6, OR2A4, ZNF683, TRIML1, PRAMEF4, ZAN, CPA5, LRTM3, OR3A1, PCDHA5, NKX2-4, OR8A1, SSX2, BARHL2, PURG, PCDHAC1, R3HDML, ZPBP2, KCTD19, CT45A5, CCIN, CCL27, TSGA10IP, MAGEA6, SIRPD, TCP11, MORC1, PAGE5, TMPRSS11F, HTN3, CNBD2, CT45A2, TGM7, HMHB1, DCST1, CT47B1, MAGEC2, NBPF6, OR1E1, RAD21L1, CT45A1, H2BC3, GUCA1A, GSG1, GAB4, PRY2, ADAM20, CMTM2, AXDND1, FKBP6, DAZ1, EFCAB5, FBXO47, MAGEA9B, PAGE2, BPIFC, DKKL1, VCY, POU5F2, PRDM9, DMRT1, RAD51AP2, SPANXC, OPN5, H2AB1, XAGE5, RFPL4B, TKTL1, DEFB126, VCX3B, ALLC, LCE2D, HSF5, ABHD1, PFN4, MEIOB, FBXO39, PAGE2B, CATSPERD, PIWIL3, NEUROG2, TRIM49, ELSPBP1, WFDC10A, DPEP3, GAGE12J, SOX30, FAM187B, INSL3, MC3R, CTAG2, ADAM29, EFCAB3, XKR3, SUN3, CCDC62, GOLGA6A, FATE1, TSPYL6, DCAF8L1, PP2D1, PAGE1, MARCHF11, TMEM31, MAGEA1, SPACA3, OTP, SAXO1, SPATA17, KCNV2, RNF133, MAGEA2, TEKT5, VCX2, SEL1L2, ACRV1, DDX53, UTF1, TSPY1, TNP1, TSACC, FOXR2, TRIM48, SPATA22, SYCP3, NUTM2F, CATSPERT, SHCBP1L, ZDHHC19, PKD2L2, SYCE3, TENT5D, SPATA31A3, SYCE1L, SSX4, ZC2HC1B, TGIF2LX, DDX4, IGLL1, LDHAL6B, PRDM13, LIN28B, MAGEA11, SPINK2, NAA11, SLCO6A1, MAGEB16, PRSS54, MAEL, PCDHA8, MAGEA12, LRRD1, EQTN, MAGEC1, SPATS1, TRIML2, TKTL2, CTAG1B, SPATA12, PCDHA4, MRGPRX4, IGF2BP1, OR4A16, RSPH10B2, ACTL8, PSG8, KCNU1, GTF2A1L, UBL4B, LRRC52, HEATR9, ZNF560, TUBA3C, FAM9C, TSPY2, GAGE13, DCAF8L2, SSX5, NT5C1B, HORMAD1, TEX101, ACSBG2, SPATA32, OR1J4, COX8C, PCP2, RBM46, VCX, MAGEA8, SAGE1, WDR64, ACR, DCAF4L2, SLC25A2, SPATA31F1, ADAMTS20, OR56A3, RBPJL, CATSPERZ, PASD1, FMR1NB, PCDHA13, SMC1B, GAGE12D, MS4A6E, RHOXF2B, FEZF1, ZAR1L, TEX15, NUP210L, GPR31, TGIF2LY, SPATA31A6, SCN10A, SPATA31C1, LDHC, IL21, SPATA31A5, ZNF679, PCDHA7, IL13, TCHHL1, DAZL, LEMD1, LUZP4, ZSCAN5B, TTLL2, TBC1D26, CRYBA4, CDC20B, PAPOLB, OR56A5, MAGEA3
Column: oncotarget-08-92966-s005.xls-SKCM-genename
Caption: between samples expressing (FPKM or RSEM >1) or not expressing a given CT gene. **Supplementary Table 4**

Genes (494): TBC1D26, OR8B12, ACSBG2, SLC26A8, CT45A1, ACRV1, MARCHF11, NLRP4, LRRC52, IGLL1, FUT5, CCDC42, BEND2, IL21, USP29, FANCD2OS, TMCO2, CNBD2, H2AB1, SPMAP2, CCT8L2, H3C12, OR4N4, SUN3, RBM46, WDR64, DKKL1, IL17F, GSG1, AXDND1, SPATA22, OR56A3, PGK2, PAGE5, OR5M11, DMRTB1, DAZ2, IL31, ZAN, RNF17, TEX101, CGB5, PRAMEF6, GUCA1A, CDC20B, GAB4, CRISP1, LRRC74A, MAGEA3, TEX11, OR5C1, ENTHD1, TTC29, CIB4, MAGEA6, PRSS41, SYNGR4, SPATA31F1, FSCB, ROPN1, DEFB118, IL13, ADAD2, LIN28B, TBATA, SPAG11B, SSMEM1, OR10H5, INSL6, CALHM4, ADAM30, CBY2, FATE1, TEX38, PRDM13, CYP11B1, CSTL1, PRDM7, PDZD9, SPATA31D4, PRSS37, DCAF4L2, PSG3, ACTL7B, MAEL, UBL4B, PASD1, TEX14, GLT6D1, CIMIP2A, CCDC63, SPAG11A, TPRX1, PANX3, TSSK1B, MBD3L1, PLCZ1, GOLGA6A, GAST, KCTD19, ACTL8, TAS2R1, MAGEB3, OR11A1, DPEP3, PCP2, MORC1, LEMD1, PP2D1, SPATA21, SPATS1, SIRPD, GLIPR1L1, MAGEA1, OR8D1, PCDHA4, PPP3R2, MS4A6E, SLC36A3, ZPBP2, TEKT5, MARCHF10, GAGE2A, H2BW1, OR1K1, USP50, EVX2, TMEM270, TKTL1, KRTAP10-6, ZNF560, OR6A2, IRGC, RAD21L1, FNDC7, OR2D2, SYCE1L, RGSL1, H1-7, TP53TG3B, ALLC, TOPAZ1, TMEM225, PRAMEF20, PSMB11, DPPA5, FAM209A, ZSCAN5B, MAGEA11, RNF133, GJA8, KRTAP26-1, BANF2, OR6B2, PRAMEF4, NAA11, SPINK2, DEFB126, TEX35, MAGEB16, SEL1L2, FAM170A, SPAM1, CRISP2, GAGE12D, EFCAB5, DPPA3, IQCF1, PRSS38, OR4D1, POTEC, FGF4, RNF151, CD200R1L, PRKACG, HNRNPCL2, HEATR9, RFX6, TSGA10IP, TMPRSS11F, OR10A4, SLC25A31, CT45A5, OR13D1, AKNAD1, CCDC185, ARGFX, GARIN2, CAGE1, TUBA3C, MAGEB1, DBX1, SSX5, RSPH6A, CLPSL2, TRIM71, SSX1, MAGEB6, CERS3, CCDC27, SLC25A2, PAGE2B, IZUMO1, DYDC1, ERICH6, RBMXL2, ZNRF4, MAGEC2, PRAME, BOLL, VCX, PPEF2, FAM221B, PDILT, TEKTL1, FAM170B, CATSPERT, SPATA4, SYCE3, NUP210L, GAGE12J, MAGEA12, APOBEC4, ZAR1, SYCN, ODF4, FAM9C, MROH2B, NEUROG2, TRIML2, ZDHHC19, OR1L3, KCNA10, DUSP21, GTSF1, PCDHA1, RNF148, ROPN1B, CSNK1A1L, PDCL2, KLHL10, UBE2U, CCDC70, DDX4, HSFY2, LYPD4, OR5AC2, TRIM60, RNF113B, PTF1A, GARIN6, LYZL4, OR5A1, TDRD12, KCNU1, PAPOLB, DMRTC2, POM121L2, PRDM9, LRRD1, ESX1, ABHD1, OR7D4, FKBP6, ANKRD7, TMEM202, CCDC62, TRIM42, TGIF2LX, PIWIL1, PCDHA2, DDX53, OTOP2, NLRP8, OOSP2, NEUROG1, OR51Q1, MAGEA2, KRT25, RSPH10B2, GJA10, ACTL7A, SMC1B, GARIN3, MAGEA9B, GIP, BRDT, CAPZA3, PSMA8, GTSF1L, IZUMO2, CCDC54, PATE3, OR1J2, H1-1, GAGE1, OR1G1, H1-6, CTAG2, PURG, AKAP4, H2BC3, MAGEB18, OR3A1, ZCCHC13, OTP, SPATA31E1, HORMAD2, WFDC10A, EQTN, CGB1, GPR32, ADAM20, OR56A5, OR8A1, MAGEA8, SLC9B1, DCST1, NLRP10, FAM47A, PRR30, WDR87, PRPS1L1, VPREB1, ZIM3, TRIML1, OPN5, ZNF679, CT83, OR1J4, BARHL2, TRIM49, TMCO5A, PFN4, TERB1, OR52H1, PCDHAC1, TCHHL1, FAM47C, GOLGA6L1, OR11G2, PCDHA13, TXNDC2, LYZL6, CCDC83, SPATA31A5, ZC2HC1B, SEPTIN12, SAMD7, CRYBA4, RFPL4B, UTF1, VRTN, MAGEB2, KCNV2, HSF5, EXD1, CELA3B, SCN10A, SPATA32, LRTM3, CLRN1, POU5F2, NANOS2, NBPF6, TKTL2, GAPDHS, CCIN, NT5C1B, CFHR5, DCAF8L1, RBMXL3, SSX4, NLRP5, CATSPERZ, FOXE3, TEX19, OR11H4, TMEM31, RBPJL, PCDHA9, OR51A7, GARIN5B, SPACA3, SAXO1, MAGEA4, CCDC183, VCX3B, MMP20, RHOXF2B, ACR, CCDC166, SPATA31A3, MEIOB, FAM217A, IGF2BP1, OR2G6, DPPA2, MC3R, TFDP3, ODF1, CABS1, POTEG, TMPRSS12, SPATA16, SLCO6A1, TEX15, COX7B2, PFN3, PKD2L2, KRTAP10-2, EFCAB3, CTAG1B, PCDHA7, GPX5, FBXO39, REC114, PCDHA5, MAGEC1, CALR3, PRSS55, INHA, ZNF479, VCX3A, HORMAD1, FAM187B, FBXO47, CCER1, EPPIN, CATSPERD, PAGE1, PRR23B, TPTE, PRR23A, TMEM95, KASH5, CBLL2, CIMAP1A, TUBA3E, TSACC, GARIN4, ADAM29, GARIN1B, GOLGA6L6, H4C6, ZAR1L, TSPYL6, CTCFL, RPL10L, DDI1, TCP11, LDHC, SAGE1, PCDHA8, OR8S1, DAZ1, SPATA3, SSX2, CSN3, DAZL, PRDM14, DMRT1, CLPSL1, TTLL2, DAZ3, XKR3, CPA5, VN1R5, SPATA31C1, RIMBP3C, TENT5D, KIF2B, R3HDML, GTF2A1L, GOLGA6B, FEZF1, CGB8, PRAMEF11, OR2H1, SSX3, CT45A3, GPR31, ADAMTS20, CT45A2, USP26, NUTM1, IQCF6, TSPAN16, RAD51AP2, SPZ1, TPD52L3, PIWIL3, TMEM89, SHCBP1L
Column: oncotarget-08-92966-s005.xls-STAD-genename
Caption: between samples expressing (FPKM or RSEM >1) or not expressing a given CT gene. **Supplementary Table 4**

Genes (230): KLHL10, ADAMTS20, SAGE1, NLRP4, MAGEC2, FUT5, GOLGA6L6, SPINK2, TENT5D, PAGE2B, FAM209A, FAM221B, RAD51AP2, TEX15, DYDC1, MAGEA3, TMEM89, CPXCR1, ROPN1B, IL13, HNRNPCL2, MAGEB2, CAGE1, SLCO6A1, COX8C, PCDHA5, H2BW1, EQTN, PIWIL1, HSF5, PRDM13, LDHC, MARCHF10, GOLGA6B, SPAG11B, ALLC, NLRP5, ACSBG2, TTLL2, CBY2, H1-6, ROPN1, SPATA21, PCDHA9, MEIOB, ERICH6, CRYGC, MAGEA2, FAM170A, FEZF1, ZSCAN5B, KCTD19, RPL10L, CGB5, OR1J2, FAM217A, SPATA4, VCX, ACR, GAST, DMRTC2, TUBA3E, PURG, PCDHA13, SSX4, MAGEA6, TSSK1B, MMP20, DPPA2, TEX101, ADAM20, SLC25A2, RFPL4B, LIN28B, EXD1, VRTN, TEX19, CLPSL2, CT45A5, CALR3, RBPJL, CCIN, CATSPERD, CPA5, HORMAD1, UBL4B, LRTM3, TRIM71, PAGE1, MAGEC1, CIMIP2A, TAS2R1, EPPIN, PCDHA8, CT45A1, HEATR9, CELA3B, TXNDC2, AXDND1, ADAD2, TFDP3, CCDC42, TEX38, TBC1D26, PGK2, ZNF560, CRYBA4, MAGEA9B, SOX30, KCNV2, DCST1, APOBEC4, CDC20B, LRRD1, TRIM49, FSCN3, RNF148, LRRC52, NEUROG1, MAGEA4, MAGEA8, EFCAB5, LDHAL6B, RIMBP3C, CLPSL1, NUP210L, ACTL8, ANKRD7, PASD1, PRDM7, RSPH6A, WFDC6, CT45A2, MAGEA1, CNBD2, CATSPERT, KRT28, DEFB126, DMRT1, SEPTIN12, MBD3L1, VCX3A, NUTM1, PCDHA1, NEUROG2, GARIN1B, SPATS1, SLC9B1, RNF133, SLC26A8, MAGEA12, IGLL1, CTAG1B, FAM47C, TEX36, EFCAB3, GTSF1L, IGF2BP1, MAEL, DMRTB1, TDRD12, POM121L2, DPEP3, PDCL2, ZNF679, OPN5, CRISP2, PCDHAC1, GTSF1, PRND, CT45A3, GTF2A1L, TCHHL1, TMEM31, CCL27, CCDC54, UBE2U, TTC29, PAGE2, TRIM43, GAB4, CATSPERZ, CERS3, MAGEA11, IQCF1, TMCO5A, ADAM2, TEX11, GARIN5B, NUTM2F, SAXO1, CSNK1A1L, TP53TG3B, FKBP6, CCDC185, OTP, ACRV1, SPATA31C1, ZC2HC1B, SPATA32, CSTL1, MARCHF11, RBM46, WDR87, AKNAD1, SYCE3, GUCA1A, H3C12, SYNGR4, TPTE, ENTHD1, SCGB1D1, FANCD2OS, IZUMO1, SMC1B, TKTL1, TUBA3C, KASH5, PKD2L2, FBXO39, ZAN, ZDHHC19, BTG4, GOLGA6L1, FATE1, TSGA10IP, FOXE3, NT5C1B, TCP11, GAPDHS
Column: oncotarget-08-92966-s005.xls-UCEC-genename
Caption: between samples expressing (FPKM or RSEM >1) or not expressing a given CT gene. **Supplementary Table 4**

Genes (875): KCTD19, SPPL2C, MAGEB3, NUTM1, RIMBP3, CGB8, USP50, LYZL6, HES3, FAM170B, OR2J2, OR8S1, PATE3, USP29, PCDHA2, PRAMEF9, GPR32, SAGE1, H2BW1, TTLL2, OR52H1, KRTAP10-12, PRR20D, DYNLT2, CCDC70, OR11A1, CIMIP4, IL13, TRIM51, SYCE2, PHF7, FAM170A, PCDHA5, VPREB1, OR5B21, FATE1, TEKTL1, RNASE12, POU5F2, NAA11, PAGE1, GOLGA6C, TRIML1, SPACA3, H1-1, TMEM31, OPN5, CABS1, MAGEC2, KIF24, CALHM4, KCNU1, PCP2, ZIM3, TSPAN16, SPANXN3, CIB4, CCDC42, GABRR3, FBXO47, KIF2B, PRR20C, TMCO2, SPACA7, SPATA31A5, SPATA31D1, OR4D1, TMPRSS12, OR56A5, ACTL7B, HSFY2, POTED, RBMY1A1, SPZ1, PBK, MAGEC1, ZNF705D, OR6F1, TRIM60, FAM9B, OR5M8, FNDC8, DEFB118, FOXE3, TEX13B, RSPH10B2, POTEF, NLRP4, RNF148, SPACA1, RFPL4B, PGK2, FANCD2OS, UBQLN3, DEFB126, DNAH17, STKLD1, ADAM30, NANOS2, OPN1LW, TEX36, LRRC74A, KRTAP19-8, ASB17, OCM2, CPA5, PRDM14, OR13D1, PFN3, OR6C2, GPR139, CALR3, LCE2D, CCDC172, LCE3C, LRRD1, FMR1NB, OR5V1, FGF4, ACSBG2, PRR20A, SCP2D1, PRR20B, ZNRF4, KCNA10, TEX35, CDC20B, SPRR4, OR2D2, YBX2, DEFB110, FAM187B, ZSWIM2, CNBD2, HORMAD2, SLC25A52, DEFB123, SSX2, NMS, RBMY1F, DAZL, IL4I1, CDY1B, BSPH1, OR5B12, VCX2, CCL27, DEFB135, ABHD1, SLC25A2, EXD1, ACTL7A, FAM47A, SIGLECL1, VCX3B, CDRT15, ANKRD7, TMEM217, CRYBA4, SSX1, PRAMEF4, CGB5, POM121L2, VCY, RBMY1B, PAGE2B, TMEM202, OR1J2, SPEM1, EDDM3B, CTAG2, UBL4B, PRSS54, CTAG1B, HNRNPCL1, OR2F2, FSCB, VCX, MAGEA6, CLPSL2, ALLC, LDHAL6B, H1-7, SYCN, PCDHA13, LYZL4, PRDM13, PDCL2, MC3R, ZDHHC19, OR1J4, DNAJB8, RGPD4, TTC29, SYNGR4, GAGE12J, FABP12, KRTAP21-1, KRTAP20-2, PAGE3, ADAM18, OR52L1, BPIFA3, SPANXN5, ACTL8, CELA3B, SPDYE4, ASZ1, DEFB106A, DEFB107A, ERICH6, TSPY4, LEMD1, DCAF4L1, DCST1, ZNF735, CST8, IL21, CNTD1, MAF, TRIM48, DMRT1, TMEM225, AMELY, FAM217A, BANF2, SMIM21, PDZD9, PTF1A, CT45A1, RPL10L, SYCP3, OR2V2, CATSPERT, SUN3, RNF151, ADAM2, OR4D6, CIMAP1A, OR8A1, SPINK2, HTN3, CYLC2, OR1C1, ROPN1B, GPX6, HTN1, KRTAP9-2, ZPBP2, RNF133, SPAG11A, PSKH2, SPMAP2, LYPD4, TAF1L, FAM24A, MOS, MAGEA9B, PRM3, RHOXF2B, NBPF6, PRAMEF12, DCAF8L1, OR5H15, SPANXN4, FSCN3, LYZL1, GAGE2E, MAGEA1, CABP2, POTEG, CATSPER4, SEPTIN12, TPRX1, FAM47C, CT47A6, TBC1D21, RBMY1E, SLCO6A1, NUTM2F, SSMEM1, INSL6, CCDC83, OR4E2, NLRP5, IQCF6, BPIFC, TRIM42, SPANXN1, H2BC3, CCDC54, PDILT, SPO11, TBC1D28, OR10H5, CFHR5, LRIT1, CST9L, BEND2, TP53TG3B, H2AC1, GAGE2A, SPANXC, SPATA4, PCDHA7, DEFB134, KRTAP10-6, SEL1L2, SLC25A31, ZCCHC13, OTP, OR8B12, OR8G5, PABPC3, PRSS37, OR13G1, OR6B1, TSPY1, ATXN3L, LCA5L, BTG4, CPXCR1, DPEP3, KRTAP26-1, TMCO5A, TPPP2, WDR87, RIMBP3C, MBD3L5, NOBOX, GARIN5B, KASH5, TERB1, PRAMEF2, ZSCAN5B, PRR23B, DEFB104A, GPR31, OR1D2, KRT82, OR56A3, FEZF1, GARIN5A, OR11H4, TCHHL1, SPMIP9, H1-8, MBD3L2, SHCBP1L, ESX1, HSF5, GTSF1, SPATA31E1, OR2G6, APOBEC4, OR5B2, MAGEB18, RBMXL2, RSPH6A, PCDHA4, OR5H6, EVX2, FOXR1, USP26, GAGE13, PSG11, SPATA31D3, BOLL, UTF1, ADAD2, TOPAZ1, FUT5, OR14J1, CT47A1, CCT8L2, KRT35, CYLC1, RGSL1, GALNTL5, INHA, TSGA10IP, SLC36A3, ACTRT2, KRTAP13-1, SPATA31D4, RBMY1J, PLA2G2E, H2BC1, IZUMO1, MAGEA8, KRTAP20-1, FNDC7, ADAM20, MAEL, LRRC52, PKMYT1, CSTL1, IRGC, CYP11B2, KRTAP6-1, MAGEB2, BHLHE23, RNF17, TCP11, CGB1, CT83, IL17F, LGALS13, HEATR9, POU4F2, DAZ1, AHRR, TNP1, SIRPD, PIH1D2, TUBA3C, NKX2-4, CT45A2, MS4A13, SPANXN2, NUP210L, MORC1, KCNV2, ZNF479, SPAM1, ACTRT1, LELP1, CABYR, SLFNL1, WDR64, OR2W1, TUBA3E, PSG3, PRAMEF1, OR6B2, GOLGA6B, SPATA32, GOT1L1, FAM221B, PKD2L2, ELSPBP1, GIP, POTEC, PFN4, SPANXA2, GLIPR1L1, PRPS1L1, VCX3A, PDHA2, GRXCR1, CT45A5, OR5M11, KRT28, SPATA21, CSN3, TEKT5, PRH1, ZAN, SPA17, OR2K2, TMEM89, SIX6, MAGEA2, CNGA2, GARIN4, TXNDC2, CCIN, CATSPERD, SPATA31C1, CT47A11, DDI1, OR51Q1, OR2H1, GAGE12D, FAM47B, PRM2, PSG8, OR9Q2, SPATA31A3, GUCA1A, KRTAP10-7, IQCF5, PRM1, CRISP2, XAGE5, SKA3, TTC21A, CBY2, TRIM43, RBM46, ADIG, CSH1, HMHB1, MCMDC2, PAGE5, OR6V1, CT47A9, DAZ3, NLRP8, COX7B2, GLT6D1, AXDND1, TKTL1, WFDC10A, DMRTB1, FOXR2, MS4A5, HORMAD1, BPIFB3, TGIF2LX, OTOP2, IL31, MAGEB6, PRAMEF20, DUSP21, IZUMO2, CCDC166, ZAR1L, TBATA, BARHL2, FAM9A, DEFB127, MEIOB, SYCE3, CSH2, GARIN6, OR52E6, CDY2B, ODF4, DEFB119, GSG1, FTHL17, SYCE1L, PASD1, MAGEA11, CAGE1, DBX1, OOSP2, OR5AC2, GPHB5, LYZL2, R3HDML, TEX28, CT47A10, OR1E1, RAD21L1, KRT33B, IQCF2, TENT5D, NACA2, OAZ3, OR51I2, OR4Q3, SOX30, TEX11, TPTE, OR5H14, CCDC183, GARIN2, CATSPERZ, SSX4, RBMXL3, EQTN, PIK3R3, OR2J3, SMCP, KRTAP10-1, PRR30, PRR23A, TRIM71, HDGFL1, NLRP10, VN1R5, CCDC185, TEX101, PTH2, MAGEB1, ADAD1, GTF2A1L, DPPA2, H1-6, OR4M1, ZAR1, ARGFX, SPATS1, PRSS55, CDY1, KRTAP12-4, MAGEA4, SPATA33, TMEM270, TAAR2, DEFB125, IGF2BP1, DRD3, KRTAP21-2, NT5C1B, PPEF2, OR7D4, DAZ4, TMEM95, ACRV1, TRIM49, MMP20, PPP3R2, GAB4, DEFB114, TAS2R1, IL3, GAGE12F, PRY2, CTAGE1, ZNF560, SSX5, GJA10, TSPY2, OR52D1, OR4M2, SPATA16, PCDHA1, CMTM2, GAST, PRKACG, TEX38, GSTA5, TNP2, LIN28B, BPY2, ZC2HC1B, OR10A7, SCN10A, OR1L3, LDHC, XKR3, SAMD7, CNBD1, GJA8, PANX3, PRAMEF6, TGM7, AKAP4, MBD3L1, SPAG11B, TEX15, PP2D1, TSPY3, OR5C1, PCDHAC1, SSX3, ENDOV, ERICH6B, REC114, CT47A2, CLRN2, MAGEB16, CETN1, OR10A4, CCDC27, DEFB112, GARIN1B, DDX53, OR14A16, UBE2U, OR8D1, IQCF3, OR7E24, MARCHF11, MAGEB4, RNASE8, SLC26A8, NEUROG1, DDX4, OR4N4, MAGEA3, SPATA22, TSACC, OR5A1, TKTL2, SLC6A5, BSX, SYCP1, OR2A4, NEUROG2, DYDC1, GARIN3, RBPJL, SMC1B, TDRD12, GGN, HMGB4, GSC2, CT47B1, VRTN, OR1G1, RNASE11, AUNIP, ODF1, SPATA12, CST9, CERS3, PIWIL3, KRTAP10-2, GOLGA6A, GOLGA6L1, GAGE1, SPATA17, H2AB1, CRISP1, OR1K1, PRDM9, LRTM3, DEFB130A, PAGE2, HSFX2, TFDP3, MROH2B, OR52E2, SCGB1D1, OR51S1, PCDHA9, ZNF679, POTEA, FKBP6, DEFB128, OR2F1, TMPRSS11F, MRGPRG, CYP11B1, OR8B2, DPPA3, OR4K1, POM121L12, GTSF1L, RNF113B, MROH8, TBC1D26, PRSS41, TSSK2, GAPDHS, DND1, WFDC6, CT45A3, SPMIP10, H3C12, TSSK1B, OR3A1, MS4A6E, DCAF8L2, GPX5, BMP15, MAGEA12, DAZ2, CLRN1, SERINC4, ROPN1, CD200R1L, CRYGC, ZPBP, DCAF4L2, FBXO39, SPATA31F1, ADAMTS20, EFCAB3, SULT6B1, SUN5, IQCF1, PRSS38, TXNDC8, PRAMEF5, GOLGA6L6, MRGPRX4, DEFB121, PIWIL1, CAPZA3, KRT26, PRAMEF13, TRIML2, PCDHA8, OR11H6, FANCA, IGLL1, OR2AK2, DPPA5, KRTAP8-1, LALBA, KRT33A, DMRTC2, DEFB129, FAM9C, RFX6, GK2, OR51A7, CTAGE6, TTLL8, DEFB105A, FTMT, TEX14, CCER1, KLHL10, WFDC11, RAD51AP2, PAPOLB, EPPIN, CBLL2, PRND, CT47A7, SPATA19, SPATA3, SPATA31A6, PLCZ1, INSL3, TSPYL6, PSMB11, MARCHF10, OR1N1, OR4A16, CTCFL, TMEM247, STK31, CIMIP2A, HIGD1C, OR4N2, SPINT3, CSHL1, TTK, PRDM7, SLC9B1, EFCAB5, KRT25, H4C6, H2AP, WFDC9, ADAM7, SPINT4, OR8B3, CSNK1A1L, PRAMEF11, CCDC62, LUZP4, OR52E4, ENTHD1, CTAGE9, ADAM29, GOLGA6D, PURG, OR56A1, STARD6, AKNAD1, FAM209A, KIF4B, VN1R4, TPD52L3, CIB3, PRSS58, TEX19, CLPSL1, TGIF2LY, COX8C, ZNF683, OR11G2, HNRNPCL2, BRDT, TEX13A, PSMA8, OR10J1, CMTM1, PRAME, OR6A2, CCDC63, ACTL9, SAXO1, OR13C3, CT45A6, ACR, DKKL1
Column: oncotarget-08-92966-s003.xls-Sheet1-genename
Caption: (132 new) putative CT genes using the 10% and 15% thresholds, respectively (Figure 2A). **Supplementary Table 2**

Genes (1058): MAF, CTCFL, CYLC2, DDX53, DYDC1, MBD3L5, SPATA3, SSX2, NBPF6, C1orf146, DEFB110, MAGEA9B, GAGE12C, COX7B2, SPATA31A1, SPMIP3, SSMEM1, SPATA17, TSPY8, SIGLECL1, CT47A12, FAM187B, TMEM225, IQCF1, FAM47C, SPATA31C1, CCDC70, EXD1, H2BC1, LALBA, C9orf153, MAGEC1, OR2K2, CDY1B, CLPSL1, FTMT, MROH8, CT45A9, TUBA3C, SYCP3, DCAF4L2, NUTM2F, OR4M2, NOBOX, LDHAL6B, CYP11B2, REC114, CT47A11, SIRPD, OR2AK2, RNF113B, TENT5D, RAD21L1, RNASE12, FAM217A, KRT82, ASB17, CT47A9, ZNF735, BOLL, TEX15, CT45A10, ENDOV, MAGEA2, HSFX2, PTH2, TKTL2, IQCF3, MAGEA3, PRY2, AUNIP, SPANXN5, MEIOSIN, PCDHA2, FGF4, DKKL1, OR1C1, FAM47A, PRH1, MCMDC2, SYCE1L, OR8B3, OR1N1, OR5C1, RPL10L, C10orf53, BOD1L2, SSX4, GAGE12H, AMELY, TSGA10IP, OR1L3, HSFY2, OR4A16, OR9Q2, CNGA2, PRR20C, PRR30, ASZ1, FOXE3, GPR139, DEFB125, OR11G2, OR13G1, BEND2, POU4F2, GRXCR1, FABP12, KIF4B, OR14J1, PATE3, PCDHA8, FAM24A, ROPN1, DEFB123, USP50, TTK, GK2, CTAG1B, DPPA3, ZDHHC19, PRR23E, LYZL4, MS4A5, SPATA31A6, PSG3, OR5A1, SPPL2C, SPMIP2, CATSPERD, PSKH2, FBXO39, ARL14EPL, DNAH17, H2AC1, TPTE, RFX6, CFAP107, TMCO2, SCGB1D1, TEX55, ADAMTS20, ADAD2, OR6B2, H2AB3, ADIG, ACTL7B, DUX4, TMEM89, ZNF560, NUP210L, TCHHL1, CSH1, PRR23B, OR52L1, GTSF1L, PFN3, RBPJL, CCDC54, ROPN1B, CDY2B, SEL1L2, VRTN, DCAF4L1, OR6C2, CIB4, LRRC52, ADAM20, SSX3, DCST1, TMEM239, OR3A1, GAGE2A, GARIN5B, IQCF6, SPATA21, TXNDC2, SHCBP1L, KRTAP12-4, CIMIP7, IGLL1, OPN5, OR10H5, ABHD1, SPMIP7, DDI1, CLPSL2, OR5B21, RBM46, OR2A4, PRR20D, GAGE13, FAM47B, TTC21A, KRTAP21-1, ACR, SLC35G4, MAEL, NMS, DPPA5, HEATR9, YBX2, VCY, DCAF8L1, ANKRD7, SPATA31F3, MS4A13, SPO11, TTLL8, LCE3C, FMR1NB, PRAMEF2, BRDT, CSHL1, KRTAP13-1, C1orf167, SULT6B1, ATXN3L, PRAMEF9, USP26, TRIM51, NAA11, SPANXN4, KRT28, SPEM1, SYCN, GSC2, OPN1LW, KRTAP10-7, PHF7, BUB1B-PAK6, ZPBP, OR6F1, MBD3L1, MAGEC2, TP53TG3, RNF103-CHMP3, CT45A6, OR1J4, SPMAP2, ADAD1, OR14A16, TMEM270, OR1K1, GABRR3, SMC1B, GAGE12E, CATSPERH, OR2W1, CSN3, SPANXD, CD200R1L, MAGEA12, PRAMEF15, FOXR2, NKX2-4, DMRTC2, PSG8, OR52H1, SAGE1, KRTAP10-12, MAGEA9, FAM170A, C16orf90, OR8G1, SPATA31G1, IL17F, OR52E2, PRR20B, HLA-DQB3, GPR32, MAGEA4, ZNF683, ZC2HC1B, TMPRSS12, GTSF1, OR51I2, MAGEA11, DEFB127, IGF2BP1, BANF2, LRRC72, ENTHD1, TTLL2, GAPDHS, VCX2, SMIM23, CST9L, GARIN5A, CT45A1, VN1R5, ZSWIM2, H3C12, TSPAN16, PAGE3, MMP20, SPATA31F1, CT45A5, LYZL6, SPZ1, OR11A1, TXNDC8, ZNF705D, OR13D1, KRTAP10-1, OR1G1, SSX5, TDRD12, TSPY2, SPATA31A3, ADAM7, SPINK2, OR6A2, DDX4, BPIFB3, LRRD1, CERS3, CRISP2, CCDC183, OOSP2, SOFU1, RBMY1E, KRTAP26-1, DRC11L, OR2F2, DPPA2, RSPH10B2, USP29, RNF133, ZNF705B, AKAP4, HMHB1, PRM2, TBC1D28, OR5H14, CT83, WFDC11, R3HDML, CLRN1, RBMY1F, SPATA33, HTN1, RNASE8, C20orf141, C11orf71, OR1E1, UBE2U, OR13C3, DEFB126, C8orf74, DEFB106B, CDC20B, LACTBL1, FAM9B, SSX4B, HTN3, TSACC, SPDYE17, SPATA31C2, ZSCAN5B, CLEC20A, GPR31, PDZD9, H1-8, CDRT15, TEX101, TEX46, PFN4, SEPTIN12, OR6V1, PCDHA4, PIWIL1, IZUMO2, TCP11, TP53TG3B, CCDC62, CXorf51B, CT47A7, SPATA4, PRND, EBLN1, DEFB105B, PRSS58, SLC36A3, OR51Q1, TRIM49B, TBC1D26, IL4I1, RGPD4, UBQLN3, KRT25, ADAM18, SPMAP1, PDILT, TMEM247, TRIM60, PCDHA9, SMIM21, CMTM2, CETN1, PRAMEF6, WFDC9, SPATA32, SPACA5B, GARIN2, CLRN2, MAGEB2, GARIN1B, SPANXC, SMCP, DEFB105A, LGALS13, MAGEB5, INSL3, VCX3B, MAGEA1, TERB1, GARIN3, TMPRSS11F, OR8B2, PAGE1, DBX1, BTG4, PRPS1L1, PAGE5, DRD3, AKNAD1, ZAN, TEKT5, OR4E2, OR8A1, GAGE12D, OR52E4, PRKACG, XAGE5, SPAG11A, TFDP3, SPMIP10, GPHB5, SCN10A, CXorf51A, FOXR1, CTAGE1, PRAMEF1, MBD3L3, SPATA31D3, TSPY4, PRDM13, CT47A6, RIMBP3B, RBMY1B, MAGEB4, CYP11B1, EPPIN-WFDC6, PLA2G2E, EFCAB9, CXorf66, INHA, GARIN4, RAD51AP2, TEX35, OR56A5, PDHA2, FAM9C, OR5M11, SAMD7, RBMXL3, KCNU1, ACSBG2, SPANXN3, SERINC4, C4orf17, OR5H6, SPANXA2, RFPL4AL1, TPPP2, OR2V2, POTED, HDGFL1, C20orf173, BHLHE23, TGM7, ACTRT2, TSPYL6, CABYR, IQCF2, ELSPBP1, TMEM225B, CGB1, CT47A8, SOX30, APOBEC4, POTEG, PRR20E, HSFY1, TGIF2LX, PRAMEF4, PIK3R3, FSCN3, OR10A4, TMEM31, MOS, KASH5, MS4A6E, CSTL1, GAGE12J, POTEF, NLRP4, MAGEA6, OR52E6, GOLGA6B, EQTN, TNP1, PASD1, IL31, RBMY1D, OR8G5, BSPH1, DCAF8L2, CT47B1, CAPZA3, C18orf63, HNRNPCL4, TEX13A, IQCF5, CRYBA4, TMEM95, RBMY1J, DNAJB8, CT47A5, PRAMEF20, C19orf84, CATSPER4, KRTAP8-1, TAAR2, RNF148, RNASE11, SPDYE4, MEIOB, C16orf78, PRR23D1, KRTAP19-8, KRT26, XKR3, AXDND1, GAGE2E, KRTAP6-1, BMP15, NKX1-1, IL13, PLCZ1, ADAM2, CT47A2, GARIN6, OR10A7, TTC29, TEKTL1, ZNF679, FSCB, OAZ3, PABPC3, CPA5, RGSL1, NLRP8, OR4Q3, DMRTB1, SYCE2, LCA5L, RNF151, GTF2A1L, HNRNPCL1, EVX2, DEFB128, OR4E1, GLIPR1L1, RHOXF2B, FANCA, GSTA5, ACRV1, DEFB119, SPRR4, C4orf51, MAGEB16, UBL4B, OR4K1, REDIC1, MS4A18, TEX28, RIMBP3C, GALNTL5, OR4N2, OCM2, RBAK-RBAKDN, OR2H1, MBD3L4, OR4D1, SSX1, MRGPRX4, LEMD1, TMEM210, SLC9B1, SPATA19, GLT6D1, DEFB121, PRDM9, DMRT1, PBK, EFCAB5, OTOG, PIWIL3, PRSS37, SUN5, SLC25A2, TSSK2, SPATA31A5, TPD52L3, ODF1, CCDC42, CIMIP2A, TBATA, ZCCHC13, CBY2, OR4M1, LRIT1, CALHM4, GUCA1A, MAGEB18, SPA17, C1orf94, TBC1D3I, OR7E24, GGN, NACA2, MARCHF10, RHOXF2, WFDC10A, NANOS2, LYLDT1, UTF1, RBMY1A1, FAM221B, GAB4, GOLGA6D, KRTAP20-2, LYZL1, TRIM42, FNDC8, DAZ1, DEFB106A, SKOR2, TSPY10, ZPBP2, CFAP97D1, MAGEB6, TRIM43B, SCP2D1, PP2D1, TMEM217, CT45A8, H2BC3, PRSS38, ZAR1, DCDC2C, DPEP3, GOLGA6L6, VN1R4, SPATA31D1, PURG, MARCHF11, PDCL2, DEFB134, KRT33A, MAGEB17, PRR23A, FNDC11, PSG11, SPINT3, OR11H6, PRAME, CELA3B, KRTAP20-1, OR5B12, NEUROG2, HORMAD2, CCDC83, TEX13B, SPACA3, PANX3, TRPC5OS, OR4D6, ZNF705G, TMEM202, CCDC179, INSL6, PRSS41, DEFB104A, CT47A4, C5orf52, CAGE1, IZUMO1, RFPL4B, GAGE12G, CHCT1, MORC1, ALLC, H2BW1, MAGEA2B, SKA3, POTEB, SUN3, SPATA31D4, OR2J3, C5orf58, CNTD1, FTHL17, OR10J1, TRIM71, TRIM43, SLC6A5, SPATA46, SPATS1, SPANXA1, OR51A7, DYNLT2, PAGE2B, BPIFA3, SAXO5, TBC1D3F, CT47A10, H1-7, ANHX, SLFNL1, FATE1, C9orf57, SLC25A31, CCL27, CCDC172, TMCO5A, CT45A2, TGIF2LY, SLC26A8, KCTD19, OR5AC2, SYNGR4, KRTAP9-2, SPANXB1, EDDM3B, NEBL, STARD6, SPANXN2, OR56A1, TUBA3E, OR5H15, C1orf185, TRIM48, TSPY3, WDR64, TRIM49C, OR8B12, TRIM49D2, ARGFX, RSPH6A, PKMYT1, OR8D1, C2orf78, CCDC185, SPATA12, CCDC27, OR1J2, TEX14, KRTAP10-6, ACTL7A, TRIML1, KRTAP10-2, PRAMEF12, DND1, HES3, C5orf47, PRSS54, SLC25A52, DAZ3, WFDC6, CGB5, PRR23D2, POM121L2, OR11H4, TBC1D3G, CMTM1, KIF24, MC3R, SSX2B, PCDHA1, CGB8, CNBD1, H2AB1, ZIM3, H4C6, PRSS55, KRT33B, CENPS-CORT, CCIN, GJA10, AHRR, FREY1, NT5C1B-RDH14, CSH2, CATSPERT, KRTAP21-2, ESX1, H1-6, PSMA8, CT47A1, FKBP6, GPX6, OR2G6, MPC1L, TNP2, PCDHAC1, CABP2, PGK2, TRIML2, MAGEA8, PRAMEF11, TRIM49, VCX, CST8, CIMAP1A, GAGE1, TSSK1B, FNDC7, CCDC63, HSF5, TAS2R1, ACTL8, TEX38, DEFB129, SLCO6A1, SPACA1, ZNRF4, TEX19, CBLL2, CCDC169-SOHLH2, DEFB107B, DUSP21, TOPAZ1, FAM25C, CTAG1A, DEFB114, BPY2C, TEX36, LRRC74A, RNF212B, TBC1D3D, TEX11, FAM9A, OR52D1, OR8S1, PKD2L2, NUTM1, EPPIN, STKLD1, ZAR1L, SPINT4, GPX5, CRYGC, ZC3H11D, TERB2, WDR87, GOLGA6L1, GSG1, OR2J2, DEFB135, FAM194C, NT5C1B, PCP2, GOLGA6C, MEIOC, DAZL, OR2F1, IRGC, CXorf49B, BARHL2, PRDM14, VCX3A, OR4N4, SPANXN1, SAXO1, HMGB4, ACTL9, C16orf82, CST9, CIMIP4, BPY2, OR4F3, IZUMO3, CCDC166, ACTRT1, SYCE3, H1-1, C22orf42, NLRP5, GJA8, SPATA31A7, DEFB104B, FUT5, C7orf33, LELP1, OR5M8, PRAMEF19, CIB3, FAM25G, CXorf49, VPREB1, OR56A3, LCE2D, STK31, OR5B2, CFHR5, MBD3L2, GAGE12F, PRDM7, OTP, CALR3, POU5F2, PGBDF, PRM1, POTEB3, IL3, POM121L12, C10orf120, HORMAD1, PCDHA5, ZNF729, CRISP1, OR51S1, CPXCR1, ADAM29, DEFB107A, KCNA10, STPG4, TP53TG3C, SPEM2, TKTL1, C19orf67, OR6B1, TSPY1, CDY1, C3orf22, FEZF1, GOT1L1, LUZP4, BPIFC, C10orf62, KCNV2, SPATA16, OTOP2, FAM236A, C9orf43, GOLGA6A, PRAMEF5, COX8C, MROH2B, DEFB130A, SPMIP9, XAGE1B, PPEF2, TBC1D21, KLHL10, ERICH6, CCT8L2, CDRT15L2, ERICH6B, PTF1A, GOLGA6L2, DAZ4, VCY1B, CCDC182, POTEA, CTAG2, PPP3R2, CT45A7, GAST, CATSPERZ, PIH1D2, CEP295NL, SPACA7, GIP, LRTM3, EFCAB3, SPATA31E1, PCDHA13, MRGPRG, FAM170B, GOLGA6L22, PCDHA7, SPAM1, MAGEB1, TDRD15, CCER1, OR7D4, ADAM30, TPRX1, ODF4, LYPD4, TAF1L, PAPOLB, POTEB2, FBXO47, DEFB112, H2AP, IL21, TSBP1, SIX6, CT45A3, CTAGE6, BPY2B, RBMXL2, PAGE2, MGAT4D, CYLC1, OR5V1, OR1D2, RNF17, FANCD2OS, CSNK1A1L, DAZ2, HNRNPCL2, SYCP1, PRM3, SPAG11B, MAGEB3, PRAMEF14, NLRP10, ANKRD60, KRT35, CNBD2, CABS1, HIGD1C, FAM209A, CT47A3, POTEC, SPATA22, LDHC, DEFB118, SERPINA2, C20orf144, NEUROG1, PSMB11, TEX47, LYZL2, KIF2B, OR2D2, CTAGE9, BSX, ZNF479, RIMBP3, PRR20A, LIN28B
Column: oncotarget-08-92966-s002.xls-1103_CTs_predicted-geneName
Caption: non-redundant genes based on the three sources used in our analysis (Figure 1B and **Supplementary Table 1**)

Paper: PMC5696236 (part 2 of 4)
